Paper: PMC7771515
Source: Rummagene, which extracts columns of genes from supplementary tables. Genes are given as human symbols even where the study used another organism, and not in the table's order.

Column: fonc-10-588932.nxml--Variable
Caption: (Korea, North America, and Colombia) show somewhat comparable mean age and current/former smoker status. **Table 3**  Comparison of the clinical and molecular characteristics between lung SCC from the TCGA (16), Korean (18), and Colombian cohortsAge (Median)MalesMale/Female ratioStage III/IVCurrent/Former smokerTP53RB1MLL2PTENNFE2L2KEAP1NOTCHSWI/SNFCHD7NF1PIK3CAWNTFBXW7CDKN2ATIE1KDM6AIBTKEGFRRETSTAT3ALKFGFRKRASHRASSOX2STK11CUL3FOXP1ASCL4HLA-A
Genes (25): ALK ASCL4 CDKN2A CHD7 CUL3 EGFR FBXW7 FOXP1 HLA-A HRAS IBTK KDM6A KEAP1 KRAS NF1 NFE2L2 PIK3CA PTEN RB1 RET SOX2 STAT3 STK11 TIE1 TP53
